Paper: PMC9175792
Gene lists read by software from the paper's tables and supplementary files (Rummagene). Names were converted to human gene symbols, whatever the organism studied; row order is not kept.

Column: JHA2-3-426-s013.xlsx-Table_S1-Table_S1_List_of_20_genes_in_the_AML_panel_and_16_cell_surface_proteins_targeted_in_this_study
Caption: Mission Bio's AML panel and 16 barcoded oligonucleotide‐conjugated antibodies following the manufacturer's protocols (Table **S1**)  Table S1  Click here for additional data file
Genes (20): ASXL1, DNMT3A, EZH2, FLT3, GATA2, IDH1, IDH2, JAK2, KIT, KRAS, NPM1, NRAS, PTPN11, RUNX1, SF3B1, SRSF2, TET2, TP53, U2AF1, WT1

Column: JHA2-3-426-s013.xlsx-Table_S1-Unnamed_1
Caption: Mission Bio's AML panel and 16 barcoded oligonucleotide‐conjugated antibodies following the manufacturer's protocols (Table **S1**)  Table S1  Click here for additional data file
Genes (12): ANPEP, CD19, CD33, CD34, CD38, CD4, CD7, IL3RA, KIT, NCAM1, PTPRC, THY1
